Paper: PMC5640655 (part 3 of 3)
Gene lists read by software from the paper's tables and supplementary files (Rummagene). Names were converted to human gene symbols, whatever the organism studied; row order is not kept.

Column: 41467_2017_1077_MOESM7_ESM.xlsx-Sheet1-Unnamed_9
Caption: plots showing the distribution of the DNA methylation (beta values) in each of the 1**4**  Supplementary Data 4
Genes (2144): EIF4E1B, GP1BA, KEL, RBM24, SLC12A5, PCDHGC3, ANKS1A, LRMDA, PRDM2, RAPGEF5, CDC42EP4, WRAP73, PLEK, QPRT, ANKRD23, PHACTR1, TRPS1, ST3GAL2, ANO9, BAIAP2, ANGPTL2, C5orf58, NHP2, AQP12A, DPYSL4, GUCY2D, METRN, ALOX12, KCNIP4, PEX19, SYT7, OR2I1, IL1RAPL2, MRC2, ADAMTS17, OLIG3, BTBD2, GRIA3, SLFN11, SCN7A, ARHGAP36, GJD2, KCNAB2, CUX1, GZMB, CAPN2, ZFP57, NEUROG2, DRGX, LNX1, CCDC116, DAB2IP, EBF1, CYP27A1, BDNF, SPP2, GPR25, CCDC177, IRX6, TNFRSF18, CD9, CPA6, DRD4, GCSAML, SURF6, ZSCAN10, USP29, FOS, OR12D3, CACNA2D4, VGLL4, LAIR2, DPYS, TCEAL6, CHI3L2, WDR86, PRR5L, EPPIN, ASB18, FOXK1, ISL1, DPPA2, EGFLAM, TMEM132C, ARMCX2, SBK1, H4C9, C1S, DNAH10, ATG2B, ZBTB45, HIVEP3, CMTM7, GRM2, FLI1, STK32C, PCDH7, NLRP14, PI3, LRCH2, GATA1, C1orf35, FOXP4, OXT, HAND1, PRR19, RPF1, OR1A2, CYP27B1, PANX2, SLC16A5, DNMT3A, MCIDAS, CAVIN2, SCN4A, ARHGDIG, SLFN13, PTPRZ1, KIAA0930, OPCML, ZBTB18, TJP2, TSPAN18, C1orf94, TBC1D16, NAT16, RCSD1, IGFBP3, TWIST1, SEMA3D, DUSP9, ARHGEF4, PDE11A, KHDC1, DEF6, PPM1N, APOLD1, SP100, ST7, HPCAL1, MBNL1, FGFRL1, BTNL9, FZD10, DDAH2, PRR18, NMUR2, ZNF177, IGSF11, HPS4, CASS4, TENM4, CDH20, FAT4, UNC5A, RXRG, RNH1, FZD1, RHEB, WNT11, FRMPD4, CAPG, DKK2, DLX2, ARHGAP24, ENDOV, GRIK3, CALD1, TFAP2C, TRIM2, SOX30, PCDHA12, IRF7, MSX1, CTSE, ZFR2, SDHAF1, SLC22A12, PTPRN2, KRTAP6-2, LINGO3, JAKMIP1, HLA-DRB1, CCNA1, EFNA2, C3orf62, CD22, CD8A, GAD2, DTX1, GADD45B, MAGEE2, C12orf42, PAGE4, LY6H, OTX1, LPL, SLC30A3, AGAP2, DHX16, PLPP1, DDR1, CHST8, KRTCAP3, EPB42, NTM, GAREM2, CNTN1, CCNT1, ASPDH, NOG, FBRSL1, SFRP2, LIPJ, TTC33, CTTN, WNT9A, WNT10A, ITPK1, PRDM16, MSC, PNLIPRP3, IGF1R, BEST1, ADORA2B, TTBK1, CYTH3, POU4F3, MYO7A, CYP24A1, AJAP1, ZFPM2, ADCY4, ACTA1, NRXN1, LINGO1, SYNPR, CCN2, ZNF662, RPRM, KRTAP17-1, HHIPL1, MC3R, EGR4, SFMBT1, MGMT, PAX7, FOXB2, KLHL1, EVX1, TFAP2B, ALOX5, MUC2, IFITM2, FAM149A, BEX5, PODNL1, ARHGDIA, CELF4, KCNB2, RHOBTB3, ACTRT2, ZNF579, FAM89A, GPR26, SLC44A4, NFIC, DCD, PCSK2, FAM181A, PCDH10, GPR135, APLN, APC2, GRXCR1, TCF21, GPR68, PPP1R2C, DCAF10, ELFN1, OR5H6, AMN1, SLC26A1, GABBR1, KCNK4, PDCD1, COL21A1, ATP2B2, PRKD2, TAP2, LSM4, GRK7, ATP5MC2, CD79B, HLA-A, OR51L1, FBXO41, ATP2A3, SLC12A7, WIPF3, CCL24, SBNO2, SCNM1, CAPN13, EVC2, KCNK9, TCHH, ZBTB16, TAS2R40, CPEB3, GPR153, GPR39, PROK1, PROX1, NALF1, SLC5A7, RACGAP1, HES1, REC8, CCL1, LBX1, NKX6-3, ONECUT1, NOL6, FUT3, PLEKHA5, HTR4, GFAP, ESYT2, SLC22A23, PIWIL4, MYOD1, TTLL3, ADORA3, TRIM29, CORO1B, NELL1, TMPRSS5, CRMP1, HES5, CALCR, ANKMY1, PYGO2, ST8SIA5, BRDT, GRIN1, ZNF518B, GLI2, HORMAD1, NLRP8, TMEM233, CYP2J2, MOB3A, MT1E, LRRC72, RASAL1, SGCE, PLEC, VIPR2, ACAP3, CNTNAP4, KIF26B, SPACA1, TFF1, OARD1, CALCB, DBX1, JHY, GJB2, RARB, CPZ, DCPS, NME8, GPR27, FAR2, PCLAF, CYBA, ZFP36L2, PRDM9, TBR1, BAHD1, FBN2, SLC7A14, BIN2, ESX1, SLC5A4, SLC6A1, HK1, PKP3, PCNT, SIAH1, SYT8, FRMD3, ARL5C, ZFPM1, SCGB2A1, DMRT1, CASKIN1, ERICH3, CH25H, THAP3, NOL4, GJA3, COL11A1, ARAP3, ASTN1, ARL9, MECOM, SEMA4A, ABCA13, NAV2, MYOM2, TRABD2A, SYNPO2L, FGF12, SPATA19, GDA, TPGS1, SLC41A3, MAGEC1, INS, NRN1, WFDC12, MMP17, MICALL2, MUC5B, SPATC1L, LARP1, ATCAY, LACTBL1, RAMP3, CCDC81, SMOC1, IHH, OC90, NCBP3, CMTM2, CPAMD8, HSD17B12, H3-4, CRTAC1, FAM171A1, FCGBP, ARHGEF17, FOXG1, DEFB135, CCDC167, GRIN2C, OR5D18, AR, FLNC, CYP1B1, INSC, KCNIP1, CA13, DNAJC6, RNF175, CACNA1I, SLC9D1, TMCO5A, EDRF1, FHL3, NR4A2, ANK1, C14orf39, ZAR1, AGO1, OR10A4, FIP1L1, SOX5, BAHCC1, GNE, IRF2BPL, TXNIP, GRIP1, TCL1B, ANTXR1, FAM184B, SIX1, ARHGEF9, GPR50, SLC16A11, CD40LG, OR11A1, ADARB2, SLC15A1, CBR1, ATG16L2, ZIC4, OTP, ACTL9, KIAA1217, LZTFL1, IFIT1, EZHIP, ZCCHC14, GYG2, IGSF21, MAGEB1, KRTAP22-1, NLRP12, FAT1, NRG4, LMTK3, HSPB6, MYT1L, MICA, OR4B1, ZNF709, TBX5, FAM107A, CACNA2D3, BAALC, RGL2, TCF3, KCND2, FOXK2, VAMP3, NHS, FCRL3, SLC2A3, NKX6-2, G0S2, SH3TC1, CLYBL, BEND7, GRM7, AIFM3, ADRB3, PTH2R, CCK, CCDC33, USP35, NUDT10, PPFIA4, DCHS1, HLA-DOA, MMP26, OPRD1, SORL1, LMO2, CAPS, AGAP1, U2AF1L4, KCNQ1, VWA3B, PITX1, NR0B1, HOXD3, CDH11, CLCC1, BTBD17, APOBEC3A, ARSJ, NOL10, TTLL8, SCGB3A1, DUSP22, PPP2R5C, PCDHAC2, NCKAP1L, FAM111A, POU3F2, JSRP1, PTPRR, CACNG8, DCBLD1, C3, OSR2, BRINP3, POLR1C, CAND2, GPC6, HDGFL3, MAGEC3, TEX28, MMEL1, ITGA7, RPH3A, OR7C2, OR6X1, BTC, FAM135B, ADA2, POFUT4, RESP18, LDHD, VAMP5, ASAP2, SYTL1, UNC13A, AATF, NDRG4, CACNA1D, TBPL2, SCAMP4, CARMIL2, ADPRHL1, SLITRK3, CRYBA2, KIF25, KIRREL3, OR51G1, ZPBP2, ONECUT3, GPR142, XKR6, LSP1, GABRB3, KLHL14, WWC3, MSRA, PTPRF, PTPRO, ALPK1, TUBGCP3, EPHA4, AEBP1, MYF6, MAGEB2, TP73, CUZD1, LIMD2, NEDD1, SYMPK, INSYN2B, SPTBN4, FFAR2, TRIM39-RPP21, CERS6, GPR143, MPL, ZAP70, FAM43B, OR1M1, CUX2, SCT, OR52B2, HOXC6, NPL, RPL10L, AIM2, OR10G8, AHRR, HSD17B4, LCE1A, PRR5, LPAR5, NUDT12, MBP, STMND1, EMILIN1, MORN1, CRYGN, MSH4, VWA2, SIK1, MT1H, LAT, SNX12, AP5Z1, ST14, EN1, UBASH3A, MS4A13, NXPH1, PNPO, TSPAN4, GDAP1L1, CRP, SPPL2C, PCSK9, SLC6A9, OR10G2, TBC1D30, ABLIM2, NEUROD2, MAGI1, LRAT, BHLHA9, ERAS, RCN3, ZDHHC24, DES, MOCS1, CDH13, RPS6KA2, ANKRD45, CCM2, HMGCL, ESRRG, CDH9, CRYGD, SLITRK4, PCK2, TRIM31, ZNF135, CDH6, ZSCAN1, TNFRSF10C, DDX43, KIF2B, OR8S1, INSL6, KCNG4, OR2H2, BPIFB6, SP140L, TRIP6, OR6K6, PDE6B, IVD, LVRN, ZSCAN18, CNGB1, HTRA1, AP2A2, CT83, TBX20, DEFB123, GORASP2, DKK4, CARS2, KNDC1, JPH1, PIMREG, TRIB2, PSMB8, REEP1, OR4S1, OR10G9, PARK7, GABRA1, MTARC2, MCF2L2, TTLL10, DEFB115, COL6A5, LMTK1, FOXO6, PRLHR, GRP, RASA3, PRMT8, GALNT17, SULT4A1, SLFN12L, DMRT2, HMX3, HOOK2, KCNH6, RFLNB, ARHGAP44, OR14A16, KLF6, DENND2B, PLXDC1, MAFK, ZNF563, NLRP11, MOG, CPLX1, RGS22, NEU4, PIK3R3, DYRK1B, CLEC14A, RAB34, PFKFB3, COL2A1, SCGB3A2, SH2D3C, BMERB1, TMC8, DGCR8, ARHGAP23, MMP25, MAGEA4, TFAP2A, WNT2, TNNC2, MAGEA8, TEX11, PDILT, GP5, ADGRA1, NR1I2, KCNA1, ZNF831, SLC9A3, LRIT2, PRDM13, BAG6, OVCH1, GRIA2, RCVRN, LRRFIP1, PSMD6, NEURL3, COL4A2, HTR1B, MMAB, SCHIP1, OTX2, AMH, CWC22, CIART, TRPC5, SIX3, GSTM5, PROP1, HERC2, SCIN, OSR1, PPP2R2D, CEACAM19, AGRP, SPINK7, PEAR1, ASIC2, PRR35, NME5, MUC8, NRTN, MAS1L, APCS, NPR3, KCNJ3, PAK5, DHRS4, ARHGAP4, EFHB, LTBP4, PCDHB15, KLK2, IL12RB2, VMO1, ZNF513, GRPR, RXFP3, CFAP73, AHSP, HCN1, KCNQ2, NUMA1, FAM124A, LTK, SP9, ZDHHC15, MAGEA10, LRRC20, EXD3, RBM27, NRG3, MESP1, PPM1H, TLR3, MFAP4, NXPH4, COL6A3, TEX29, SPACA7, FGF11, XKR5, WNT5A, OR6K3, IL22, MARCKS, EFCAB10, DYNC2I1, KAZN, CSMD1, SNTG1, RFX2, LTBR, NAA11, ZNF385D, PCDHGA8, PCDH15, NPY, FOXN3, ZNF792, VARS1, ZNF280A, NXPH2, NKX2-1, CCDC185, NALCN, CHAT, DNAH7, RASGRF1, KHDC3L, MREG, CLDN5, GPRC5B, HDGFL1, TMUB1, MID2, ABR, MRPL23, SPIB, NLRP3, LIMCH1, DNAJB6, AKR7L, FSCN2, GCNT2, MAST4, TNK1, PDPN, TFAP2D, TLX3, MIB2, RALYL, FGR, KIAA0513, LRRC4, TDRD10, PLCH1, FTHL17, NFKBID, EP400, LCNL1, FOXB1, NR1H3, ICAM3, OR51B2, HTR6, TGFB1I1, PDE1C, TLX1, DLGAP3, GRM4, SCGB1D1, PTPRU, PSMB11, PCDHGC4, ZC3H3, TAC1, C11orf21, KCNJ5, TACR3, SKOR2, CCNO, CACNG5, LEKR1, ALOX15B, PPFIA1, CWH43, HLCS, AACS, SYNGR3, ROBO3, ANK3, CSMD2, GPR75, OBSL1, PLPPR3, RAD51B, BEND4, COL4A6, NKAIN2, MYT1, NEXMIF, C6orf15, DENND1C, LRRC4C, BEST2, EDDM3B, RP1L1, MEIS2, TH, TCP11, RSPO4, STXBP2, SEMA5B, B4GALNT4, DPPA5, HCRTR2, PCDHGA12, VGLL2, BLCAP, FOXC1, OR1I1, IRAK2, SLC16A7, FAM53B, GABRG3, PPP2R3A, FLT4, IL22RA2, ZNF660, OR2G2, TEKTL1, ZNF804B, ZNF311, CMTM3, MRGPRE, HDAC7, OR5A2, DIP2C, HAPLN1, DCC, ANKRD44, TCEAL3, FGF3, GARIN6, TMEM200C, KBTBD12, MAB21L2, CDC42BPB, LMO3, C19orf25, CIDEA, GRK4, MXRA5, SRD5A2, COMT, C1QL1, LTB4R, YWHAG, COL7A1, LHPP, ASAH2, PCDH20, C1orf216, SOX15, MYO1F, SLC45A4, SLC7A5, BGLAP, MICB, COL5A1, ECEL1, ZNF148, LMF1, OR2W1, CALN1, PHOX2B, WWOX, HOPX, FRMD5, FUT9, SMOC2, FAM124B, PHOSPHO1, TAGLN, NKAIN3, ICAM5, RCN1, PRSS55, SCAND3, PXDNL, ELAPOR1, ZIC5, KCNH5, KCNA4, COL24A1, XIRP2, TBCA, DUSP23, PDX1, RP1, ZNF469, LDAH, CACNA1H, NKAPL, DNAH17, ALOX5AP, PIK3R1, THEMIS, RNF19A, POU2AF2, MAP3K11, CRYBB2, IFT27, AXIN2, FAM180A, TAP1, ZNF263, PKLR, SLAMF8, CETN1, SHISA2, KASH5, PTP4A3, SNCB, NRN1L, KLF1, SLC8A2, HGFAC, CSNK1G2, SHISA3, NFAM1, HOXA3, GADL1, ATP4A, SLC24A2, YBEY, FEZF2, SGIP1, FOXD1, FLT1, HLA-DQB1, GJB6, PMEPA1, BCL11A, CNR2, ATG9B, MAGEH1, USP7, SLC11A1, RBFOX3, SMYD1, UBE2F, RETNLB, GMDS, PTX4, ZNF282, MYOZ3, FERD3L, HLA-DMB, VSIG8, JPH3, GALNT2, KRTAP21-1, ADRA2A, PJA1, ACCS, GAPDHS, LRCOL1, CPNE5, GPR35, F10, TMEM240, NAGS, TRAF3IP3, CYB5R2, APC, PRRX1, CADM2, SLC6A3, ROBO1, GRIK5, AMZ1, HSPA2, ADCYAP1, MNX1, JAKMIP3, TRIM38, CFAP251, ZNF354B, MYO16, NAALAD2, TAS2R38, OR1A1, ATP6V1B1, COX8C, RASAL2, TSPOAP1, KLC4, ZIC1, ACADL, TMEM17, HIC1, TBXT, CRHBP, ALOX15, INPP5D, S1PR4, PRKG2, SLC22A16, TVP23A, ARHGAP39, GAK, CLDN9, ISL2, CHRM2, FRZB, TRIM40, TBX18, OR14J1, PRPS1L1, SOX17, LRRC3B, SLITRK2, DMRTA2, BNIP3, NFE2, MX1, GRM6, TAFA2, PNPLA5, LYPD1, DSCAML1, MAD1L1, SHANK2, ST8SIA1, DAXX, BRSK2, TSPEAR, COQ3, CYP11B2, EOMES, DRAXIN, PTP4A2, KRT3, COL18A1, COL11A2, ACKR3, ARHGEF37, SPATA33, ACTG1, METAP1D, MDC1, C2orf81, ETS1, SNTG2, LYPD5, NPM3, DUSP2, CMKLR2, CTSZ, RNF141, ZNRF4, DPPA3, ST18, CLRN2, KCNG2, FREM3, CHRND, CCDC9B, EDARADD, LCE3E, EPHB4, RIMBP2, SULF1, TRIM26, TNFRSF1A, SLC18A3, GABRP, TSBP1, C2CD4D, CSPP1, HRNR, PKP1, SALL2, PDE9A, MKX, MACROH2A2, GJA4, VWF, DLGAP2, OR10C1, FES, HS3ST2, MCF2L, TNNI3, EBF2, ARMC3, PYCR1, ABCC5, ANKRD29, HLA-DQA2, HOXB3, LSAMP, SLITRK1, PRRT1, DOK7, SCUBE1, BCL11B, XRCC3, RAB40B, CDH4, B3GAT1, FLCN, SLC35C1, GAL, TNFRSF12A, KLHL34, FGF2, MUC5AC, LCT, GALNT13, SLC25A52, PRDM8, PEX10, ASB9, CFAP44, CAB39L, SCUBE2, ESR2, PRRG3, GLT1D1, TKTL2, PFKP, CABIN1, TF, CRCT1, GALNT9, KBTBD11, PRSS35, GYPC, ME1, ZIC2, PCDH17, CHRNA7, PLK5, CD1C, HTR1D, HDAC4, INPP5A, SLC16A2, MLIP, KRT2, PAX9, TMEM161B, PLEKHA6, PDZD4, SALL1, ESR1, TNFSF11, MAEL, CCDC88C, TACC2, HCLS1, NDST4, RBFOX1, QPCT, POMC, TRIM10, GRAMD2B, CCDC62, MUC4, TSPYL5, MT1M, OCA2, SPOCK2, TRIP13, THAP12, TM4SF19, CBFA2T3, NTSR2, NLGN3, APLP1, SP5, HLA-DPB1, MROH5, TOR4A, FGF14, PCSK1N, CA10, RHPN1, FLRT2, GPRASP3, RNF166, GALNT14, ADCY8, SORCS2, OR4D1, PTGER4, CFAP107, CBLN1, PRXL2A, SV2B, ZNF300, C3orf22, SLC6A5, SLC2A9, CBX4, SPHKAP, AKAP6, HLA-DRA, CACNA1E, PGLYRP2, C1QL3, IQSEC1, TRIM66, VENTX, FOXF2, CPXM2, GAL3ST1, CHRNB2, KCNK10, TTC23, GNA14, OCIAD2, LYPD4, CACNA1A, KLHDC7A, IRX1, NDRG2, GCM1, TMEM71, HOXA5, NODAL, ZNF532, LYVE1, CBLN4, FGFR3, POM121L2, SETD6, VKORC1L1, KDM6B, TRIM67, IER3, NRG1, ZC3H12C, LEP, SEMA4C, ADAP1, CD83, KCNF1, CDK2AP1, TAFA5, NRBF2, FOXRED2, SLC25A31, ARMCX4, ATP13A5, SERPINB5, TRPM2, SDCCAG8, SLCO3A1, IL3, OR5AU1, OR51A2, GRIK4, DENND3, PACRG, FAM178B, ECE2, KIF7, MTMR6, SULT1C4, HELZ2, PGK2, DLX1, ROBO2, SOX7, ADD2, SOHLH2, FAM174C, RASSF5, ADGRB1, IL12RB1, CATSPERE, CRK, BTNL2, NUAK1, ZBTB7C, SPAG6, PIEZO2, MKRN3, LRRC18, CLCA2, PTF1A, EIPR1, RAPGEFL1, MXRA8, MYG1, MARCHF11, EPHX3, UCN, CYP27C1, UNC5D, PAX1, GCA, ASIP, BCL9, ANKRD33B, NUMBL, CD6, PPM1F, PAX5, SKIDA1, TRIM60, POU3F4, SEMA6B, LZTS2, CAMTA1, SLC20A2, GPR156, XAGE3, TMEM204, PPFIA2, ID2, UGT3A2, NLRP5, CAMK2A, SLC46A2, WIF1, IFIT2, KLHL26, PLPPR5, ADGRG5, VWA5B2, SPACA6, TAL1, APBA2, TINAGL1, GRM3, CDH3, OTOS, RSU1, LELP1, ADGRB2, MTNR1A, LOX, NKX6-1, COL4A1, KRTAP24-1, SLC6A19, CRACDL, SLC7A8, SOX9, OR2T11, CSMD3, HAND2, TSNARE1, TMC1, VIM, RHBDF1, CD34, PLPP2, PRKCZ, TBX15, TULP1, DOK2, MGAT1, KCNT1, SIM1, FBXO39, MEOX2, SRC, PTPRS, PCDH8, ICAM4, GGN, TRIM15, MPIG6B, GEM, CHST4, ERICH1, AHNAK2, RTP1, GNG4, PRAC1, ADAM32, SHROOM2, ONECUT2, XAF1, PLXNA4, USP6, PITPNM2, PITX2, OR52R1, OTOP2, AGBL3, ACTL10, PPM1L, SDK1, ANKRD30B, ZNF442, CYP2E1, SLC67A1, RNF207, VWC2, SYT6, GP9, ZKSCAN7, SLC6A18, FOXE1, KRABD3, ACTC1, AP3B2, NR5A2, ACTR3B, SLIT2, CELF2, SPATA16, CCDC150, PLCH2, RHOD, ST8SIA3, SATL1, TMIE, CDKN1A, FEV, CALCA, TNFRSF8, TCF24, CADM1, PCDHGB7, THY1, NGB, SLC5A8, CD5L, SOX14, OR12D2, HDLBP, MTNR1B, FOXA1, AFAP1, PDGFRB, SIRPB2, CASR, NOTCH4, OR13A1, REG3G, HMGB4, SASH3, APOB, MTMR11, HES3, MSX2, LHX3, BOLL, SERP1, SCP2D1, MARCHF10, B3GALT4, CNPY1, CD38, DOCK10, SLC39A12, TNFSF13, DYNLT5, CHRNA4, OSTM1, ZHX3, RAX, PEX5, STX2, PUM1, BAIAP2L1, EPHA5, MEIS1, MSANTD1, PRDM12, MPO, STK3, WDFY4, ALDOA, KPRP, DGKZ, SLC22A2, PCDHB1, ZNF175, TPST1, SOX1, TSPAN7, LRRC4B, ZNF536, HSP90AA1, NHLRC1, CA3, GPR75-ASB3, REG1A, AEBP2, RNF220, OR2H1, PCSK4, EPS8L2, FAM53A, GSE1, GDF7, MUC6, ECRG4, FBXL16, TPTE, GFRA1, PCGF3, SLC26A5, REC114, AXL, CABCOCO1, LRTM2, MARCHF3, MYH4, SPI1, THSD7B, DCHS2, CFL1, UBE2J2, TEDC1, ARHGAP6, ARHGAP9, ALKAL1, RPTOR, THRAP3, MYO1D, SMYD2, ATP10A, GBX2, NR2E1, SH2D6, CYP19A1, GPR150, RFLNA, CAMK2B, BFSP2, CD300LG, AHSG, AMPH, MSLN, TCAF1, ACBD4, CACNA1G, NLRP10, PWWP2B, RASSF1, CRISP2, SLC45A1, MGA, NKX1-1, CCKBR, OTUD6A, CASP4, VSTM5, ACSF3, LCE6A, AMN, LIMS2, CD37, RASAL3, METRNL, HOXD1, SLC15A3, CADPS2, UCHL1, FGF13, HLA-DQB2, FGF8, LDHC, MAMSTR, PDZRN4, BCL6B, TMEM132D, RNF212, IL17A, GSTO2, ATF6B, SCARB1, KRTAP8-1, SPO11, SHANK3, IVL, CSTA, INSYN2A, ZFYVE28, ALDH3B1, SHROOM1, PTGDR, BMP4, COASY, AKR7A3, MACROD1, OR5W2, RSPO2, HOXA9, TERT, GDF6, RGL3, GTSF1, PPP4R3C, ALOX12B, ZNF35, SECTM1, GALNS, DLK1, NCR1, NEK10, KRT85, FOXL2NB, POU2AF3, GPR101, SUN1, PAX6, ARNT2, ARHGAP22, KRT5, VAX1, BSX, SIX6, TMEM121, PARD6A, DDI1, NFASC, KCNAB3, SPEG, SEMG1, ACP7, HLA-DPA1, ARRDC4, CDH23, ASCL1, PNMA5, CADPS, POU5F1, ADGRD1, BNIPL, MCF2, EFCC1, PPP1R16A, NKX3-2, PRKAR1B, SPIRE2, TBX4, MYH1, AMOTL1, NOTCH3, NKX2-5, GPR158, APOBEC1, ZFP36L1, GNA12, HOXB1, PRKAG2, RIMS1, TLX2, STARD13, PRAME, MAST1, DMRTC2, XKR4, DPYSL2, OBSCN, SCRT2, HTR2C, NOX4, CLN3, SORCS3, GABRA5, ALPL, PISD, PRAC2, TMCC1, ARMCX6, PDXK, TCF7L2, IFFO1, FLOT1, IQSEC2, PLEKHG3, ALKBH3, CACNA1B, GABRA2, FDFT1, RGMA, UBE2U, PCDHAC1, WSCD2, PDCL2, MORC1, MAT2B, WIZ, CBX5, TECTA, OPRM1, ERFE, LDLRAD4, SEMA6D, HSF2BP, FAM110C, ZFP90, SOX11, ABCC4, GTPBP4, AMER2, GAP43, TFR2, DLX5, TIAM2, HFE, ANKRD13B, TRAPPC5, SLC2A2, HTR1A, BRSK1, KLC1, PRKDC, RRM2, KCNH4, HHEX, SALL3, MEGF6, RYR1, TMEM106A, CHD7, ENPEP, NOL3, GABRG2, NFATC1, ABCC9, TNXB, LOXHD1, SLC9A1, EFNA5, EMX1, IRX5, MOV10L1, SHOX2, CHD5, RTN4RL1, COL6A2, ADRA1A, EBF3, MCCC1, ITGAL, ARID5B, DIO3, RPN1, KRT8, DSCAM, PRICKLE2, ACOX3, NR2F2, JAK3, SPOCK1, BCOR, SLC12A8, SRRM4, PRB3, ZNFX1, IRGC, MUC21, OR52W1, CCNP, H1-1, ZFP36, BARHL2, HPN, OSM, ADAMTS8, FAM174B, FOXI2, HECW1, KDM2B, ZNF595, DRC5, KIRREL1, KLHDC4, SYNGAP1, IKZF4, ITGA8, TMEM151A, AGAP3, ARHGAP45, CHRNA2, TRH, CR2, SLITRK5, SLCO6A1, TTYH3, AKT1, CHRM4, CILP2, CPLX2, BRINP2, RFX4, RADIL, MTUS2, CXCL6, CBX8, ARX, GSX1, BANK1, BRD1, GPR132, ATP11A, KLRG1, SPRN, TACSTD2, SETD3, CPT1A, EHD1, TRPV1, PNPLA1, LRRC8D, CST6, SKOR1, BSCL2, RBM11, LIN28B, WDR33, CD200, KIAA1614, CES5A, BCL3, RGS14, KCNMA1, VAX2, VPS26C, PCDH19, SLC44A2, KL, MYH14, KLHL6, FMNL1, AIF1, KDM4B, STRA8, ITPRIP, LHCGR, OR5V1, STAC2, QTGAL, NDUFC1, OR9G4, SLC38A4, GPX6, UNCX, A1BG, HPSE2, TPO, IQCE, CAV3, PPT2, CREB5, GALR1, RGS7BP, NPY1R, NLGN1, COL25A1, LRFN2, HMX2, COL6A1, CFAP74, TACR1, PRELID3A, ZFHX4, JCAD, TNFRSF11B, SLC35F4, CPNE6, MAGIX, EMX2, CCDC144A, SHH, HSD17B8, HIF3A, CLDND1, DNMT1, PRB4, SH3YL1, COL26A1, MAB21L4, SFN, LHX4, EN2, PITPNC1, MAP4K3, HOXD13, CFAP46, PTPRH, ACSM1, ADGRL2, DPP6, ZFP92, NAV1, AFF3, PREX2, A2ML1, GRIK2, IRF4, CARNS1, GABRD, RIPPLY3, PDE8B, DSPP, KIF13A, SLC7A3, NKX2-6, LHX9, NNAT, NTN4, NAXD, KSR1, ZBTB20, SHOC1, ZNF396, HLF, FAT3, IRX4, DUOXA1, EPHB1, SLC4A7, TBX3, BDH1, FSTL4, PRR15, PLA2G2F, SLC39A4, BPIFC, RASGEF1A, EDIL3, C19orf12, TRPA1, CTPS1, GPX7, LILRB4, DEFB129, ZNF154, FOXD3, PPP1R17, IL34, CXCL5, ZNF185, SLC35F3, CNGA3, INPP5J, IFITM10, GRIN2D, SOX3, PAOX, PNPLA7, FAM20C, MATN4, CYP7B1, TLR7, ALCAM, SSTR1, ZIC3, CDCA7L, PIK3CG, PENK, SLC39A7, MS4A3, DYSF, ACSF2, ZMYND10, PARP10, EVX2, CEACAM18, TMEM177, EDN3, OR51A7, FEZF1, CARD11, DPYSL3, IGFL1, PANX3, NEFM

Column: 41467_2017_1077_MOESM5_ESM.xlsx-Sheet1-Supplementary_Data_File_2_Differentially_expressed_genes_unique_between_W8_and_W22
Caption: the presence of differentially expressed genes or DEGs (upregulated and downregulated) between W8 and W**2**  Supplementary Data 2
Genes (378): SKAP1, PAQR5, SELE, ASAH2, SLC4A10, CCL20, IL4I1, SLC24A5, AIDA, C19orf84, WFDC2, PRSS35, CKM, MYBPC3, ADH1B, FBXO48, SDHA, GZMM, TTK, RAD54L, CCER1, GRIN2C, PRKG2, SFRP5, RXFP1, SMKR1, SH2D6, NR5A1, PLEKHA7, ANGPTL8, TMPRSS5, SIRPB1, MUC7, STXBP5L, NEUROD2, KRT86, NKX2-5, C4BPA, TACSTD2, CLDN3, CIDEA, CFHR1, FGFR3, KRT6B, GRAP2, SYCN, SPACA3, NR5A2, WNT7B, AQP10, DIO2, KRT14, NUAK2, CELF5, PPP1R1B, AFG2A, PAX2, MCEMP1, CRNN, LAIR2, TBR1, AMDHD1, HCN4, SLC16A12, MAGEL2, VSTM4, SPRR1B, KRT8, TRDN, ZNF300, CLPS, CRYAA, KRT5, HR, GNRH1, ENAM, DRD2, INMT, SGPP2, GPR158, RSAD2, CYS1, MC2R, PIK3AP1, WEE2, AHSG, PRR18, OAZ3, CCDC141, SLN, GGN, USF1, SCAI, CCK, CRHBP, UMOD, NEUROD6, LAMP3, FIGN, CD1A, SPRR2D, CPB1, NFE2L3, SYNPO2L, NKX6-1, SPEF1, ZDHHC20, PDZRN4, RHOH, DDC, HCAR1, CD2, POPDC3, FGB, CIMIP2B, BCL2L15, KLHL41, CYP26A1, HPN, GNLY, CST6, CHST5, SLC9A3, ARL11, HOXB13, LVRN, CRISP3, TFF2, ARMH1, KRT24, MRAP, OLR1, MYBPC1, FNDC1, CDCP1, ZNF836, LAMB3, PRSS8, PGAM2, MYORG, LRRC2, SPRR2A, KCNE1, CNGA3, KRT6A, KIF24, FABP9, CASQ1, CD3E, KIF19, REG1A, CYP11B1, KCNN2, CCL24, GABRA4, C8G, SLC4A4, BLVRA, CCDC81, KRT31, AMBP, HSD17B7, PNRC2, NIPSNAP3B, MYH15, PHLDA2, UTS2, DNASE1L3, ZFP37, KRT12, REG3G, SYPL2, NR1I3, CCL25, BARX2, PRTN3, SERPIND1, ANXA2, IL1RN, FRMD5, SCNN1G, SLC52A3, PGF, GABRP, CARD6, LAD1, KRT27, SLC4A1, IKZF2, MYOM3, IGDCC3, NLRP7, CYTIP, HLA-DQB1, TMED6, ZNF442, KRTDAP, HLA-DRB5, SH2D5, TTBK1, SLC26A4, RPS2, CATSPERE, ATF3, RANGRF, PEX6, LAMA3, CXCL3, DOC2A, CXCL9, CD3G, DSG1, KCNAB2, PNLIPRP1, SLC16A13, CPA5, INS, CHRM1, DUSP5, ITGBL1, KRT6C, LCE1C, USP10, TNFSF9, IL18RAP, BEST2, IL20RB, ACSL6, SIRPG, PSCA, CASQ2, FCMR, CD3D, ZNF396, ZC3H11C, TMPRSS11B, KLHL17, APOL1, RASL11A, CXCR6, MNX1, PLIN1, PDCD1LG2, KIF12, DEFA5, LRRC25, KYNU, LRRC36, SSTR2, GPC5, SP140L, FA2H, C1orf74, CD207, DEFA6, MEGF11, HHATL, MX2, IGLL5, ADAMTSL3, ADGRE5, KLK6, ATP2A1, CRACD, ZNF860, GHRL, HCAR3, PRAC2, OTOP3, PKHD1L1, CELA3B, SLAMF7, NR1H3, LPL, TEX9, PI15, SCIMP, RPS26, AKNAD1, IVL, KCNK16, MYL2, EGR3, KRT34, MYBPHL, KCNE2, NR2C2AP, CDHR5, LGALS7, OSTC, SHISA2, CLDN18, RORC, TNS4, TP63, IL12RB1, FOXG1, SLC5A12, AGMO, MMP16, SPINT1, SLC22A11, ALX4, CAPN3, PRSS1, SCN9A, FGFR4, SPRR1A, KRT3, CHCHD10, GABRB2, SLC24A3, PRG2, KCNK12, MMEL1, TMIGD3, STAG3, CARD10, DKK4, SCTR, XCR1, ALOX12B, CRB3, CDH1, PHF5A, ST14, MMP1, CTRC, RBP2, PTF1A, CCR6, CYP11B2, CSRNP3, FOXA2, IL6, CHRNA7, CXCR2, ST6GALNAC1, LYPD2, MYOZ2, FGA, LGALS12, ZNF160, NPPB, SLC37A2, SMTNL2, NGEF, ITPRID1, SOD3, MGAM2, PRSS12, LEFTY1, PIGR, CCNP, ZBED2, OPCML, ADGRE1, PPDPFL, GFAP, SAMD15, UNC45B, CYP2D6, NPAS3, DNAJC24, ABCG1, LGALS7B, MN1, TRIM54, SHLD1, TSPAN10, BCHE, IGFBPL1, GPR15LG, AKR1B10, KCNS1, UBE2V1, ZPLD1, LMOD2

Column: 41467_2017_1077_MOESM5_ESM.xlsx-Sheet1-Unnamed_1
Caption: the presence of differentially expressed genes or DEGs (upregulated and downregulated) between W8 and W**2**  Supplementary Data 2
Genes (390): GABRB2, DEFA6, SLC26A4, PRKG2, SLC6A16, ALX4, CCDC81, FOXG1, KLHL41, HR, LAMB3, ARL11, KLK6, TEX9, KYNU, GPR158, IL20RB, NEUROD6, FGB, SGPP2, CLDN18, ALOX12B, ZNF396, SIRPG, CXCR6, LEFTY1, FGA, ZNF160, RPS26, UBE2V1, SYNPO2L, FOXA2, MC2R, SKAP1, NKX2-5, RBP2, NKX6-1, CST6, HOXB13, PLEKHA7, CELA3B, MYOM3, CASQ2, FIGN, CCL18, PIK3AP1, HSD17B7, UMOD, LPL, NR1I3, OSTC, KCNN2, HCAR3, C8G, FABP9, CYS1, SH2D6, CAPN3, PDZRN4, FNDC1, PRTN3, IKZF2, AKNAD1, LCE1C, LRRC2, ACSL6, KRT8, CCL3L1, CKM, LVRN, SLC16A13, SCAI, MMP28, LGALS7, CPB1, CLPS, PIGR, KRT31, SDHA, PGF, CXCR2, CD3D, CRNN, XCR1, IL12RB1, CDCP1, LAMA3, GGN, OAZ3, SMTNL2, OPCML, CD3G, PHLDA2, SLN, ZDHHC20, NR5A1, SP140L, ATP2A1, IGDCC3, AQP10, CCL15, PSCA, CASQ1, SLC4A1, CNGA3, C1orf74, IL1RN, MEGF11, BBS5, TTK, OLR1, CCL24, GABRP, CXCL9, SLC5A12, REG3G, PRG2, MMEL1, PRSS35, RORC, PKHD1L1, WFDC2, MRAP, KIF12, PEX6, TFF2, BCHE, TMPRSS11B, NFE2L3, KCNK16, BLVRA, NLRP7, AMBP, WNT7B, SPRR1A, KIF19, SLC9A3, MYOZ2, CPA5, SLC22A11, PRSS8, CSRNP3, DSG1, IL4I1, SERPIND1, CRB3, MN1, LRRC36, SLC24A5, KCNK12, ADGRE1, RASL11A, GFAP, SIRPB1, SHLD1, LGALS7B, IGLL5, GABRA4, SPACA3, SLAMF7, CYP2D6, PGAM2, AMDHD1, GPR15LG, LMOD2, KRT6A, INS, ZNF300, PPDPFL, CRISP3, HCAR1, SCIMP, GNRH1, CCNP, CHST5, UNC45B, SLC16A12, SSTR2, RAD54L, KRT6B, ADH1B, CRHBP, USP10, KLHL17, PRAC2, VSTM4, PNLIPRP2, SHISA2, AGMO, PAQR5, SPINT1, MCEMP1, MAGEL2, HCN4, KRT86, DIO2, KRT24, DHRS11, DEFA5, CHRNA7, HLA-DQB1, TP63, SPRR2D, PNRC2, KCNE2, NPPB, GPC5, SFRP5, BCL2L15, KRTDAP, TTBK1, TRDN, KRT27, CYP11B1, AKR1B10, ADORA3, OTOP3, PNLIPRP1, AIDA, PI15, ZPLD1, MMP16, HNF1B, ANXA2, DKK4, CD1A, FA2H, ST6GALNAC1, REG1A, TRIM54, KCNS1, CRYAA, LAD1, ITGBL1, DUSP5, SPRR1B, ZNF860, SLC4A10, CFHR1, ASAH2B, LGALS12, KIF24, SYPL2, TNS4, INMT, AHSG, ABCG1, MSMB, CIMIP2B, CCL20, GRIN2C, MYORG, NGEF, CXCL3, CATSPERE, AQP1, SYCN, FBXO48, LYPD2, MYL2, IL6, NEUROD2, C4BPA, PLIN1, ZBED2, STXBP5L, PAX2, STAG3, ZNF442, TNFSF9, WEE2, APOL1, HHATL, KRT6C, MX2, NPAS3, MYH15, CD207, CHRM1, PHF5A, CIDEA, DDC, CCL25, CLDN3, TACSTD2, KRT12, DNAJC24, SCNN1G, LAMP3, BEST2, CTRC, KRT14, CYP26A1, CRACD, MNX1, BARX2, TSPAN10, FGFR4, NR5A2, C17orf78, FGFR3, CDH1, MMP1, GHRL, KCNAB2, NR2C2AP, KRT3, RANGRF, RHOH, IL18RAP, CCER1, DNASE1L3, MMP12, SLC37A2, ATF3, KRT34, CYP2D7, SLC4A4, CARD6, LAIR2, UTS2, NUAK2, IVL, SELE, SLC52A3, FCMR, RXFP1, KRT5, LRRC25, MYBPC1, AFG2A, SCTR, GRAP2, DRD2, PPP1R1B, ARMH1, CARD10, USF1, ANGPTL8, FRMD5, TMPRSS5, SPRR2A, ENAM, NR1H3, TMED6, NIPSNAP3B, KCNE1, RPS2, SH2D5, MYBPC3, SAMD15, POPDC3, PRSS12, GZMM, PRSS1, ITPRID1, MUC7, PRR18, IGFBPL1, MYBPHL, RSAD2, CELF5, ADAMTSL3, SCN9A, ST14, ZNF836, CCR6, CCDC141, CCK, SPEF1, SMKR1, HLA-DRB5, CD3E, CDHR5, PDCD1LG2, PTF1A, SLC24A3, CHCHD10, EGR3, CYTIP, SPATA32, DOC2A, GNLY, SOD3, ASAH2, ZFP37, HPN, TBR1, CYP11B2, CD2

Column: 41467_2017_1077_MOESM5_ESM.xlsx-Sheet1-Unnamed_5
Caption: the presence of differentially expressed genes or DEGs (upregulated and downregulated) between W8 and W**2**  Supplementary Data 2
Genes (46): SPSB4, HLA-DRB5, ERVW-1, CRYBB1, DLX3, TTN, BNC1, PAPPA2, HAND1, SYT8, HSD3B1, CRYBB2, TFAP2A, LEP, MYL7, ISM2, HLA-C, PITX1, PRG2, CDH16, TREML2, GCM1, HAPLN1, CYP19A1, CRYBB3, LAIR2, CRH, MIP, FGL1, CRYGC, LVRN, BHMT, SPRR3, TAC3, CLDN19, HES2, DPPA4, EPYC, CRYBA1, NOTUM, LIN28B, PSG9, PSG6, PSG11, CRYBA4, KISS1

Column: 41467_2017_1077_MOESM5_ESM.xlsx-Sheet1-Unnamed_6
Caption: the presence of differentially expressed genes or DEGs (upregulated and downregulated) between W8 and W**2**  Supplementary Data 2
Genes (48): PSG6, SPSB4, CRYBA4, CRH, PRG2, DLX3, TAC3, HES2, TTN, CRYBB2, CRYGC, SPRR3, FGL1, CDH16, PSG9, HAND1, LEP, PITX1, ERVW-1, DPPA4, SYT8, TREML2, TFAP2A, CRYBA1, EPYC, BHMT, MMP12, CLDN19, CRYBB3, BNC1, CRYBB1, HAPLN1, KISS1, HLA-DRB5, LVRN, MYL7, LAIR2, CYP19A1, PAPPA2, HLA-C, GCM1, AQP1, MIP, PSG11, ISM2, NOTUM, LIN28B, HSD3B1

Column: 41467_2017_1077_MOESM4_ESM.xlsx-Table_S1-Unnamed_5
Caption: We analyzed DNA methylation (n = **1**)  Supplementary Data 1
Genes (10): DLL1, SUCO, DLX4, YTHDF1, PARK7, HTATIP2, CNBP, CR1, ADGRL3, ATP6AP1
